Paper: PMC9429797 (part 1 of 3)
Gene lists read by software from the paper's tables and supplementary files (Rummagene). Names were converted to human gene symbols, whatever the organism studied; row order is not kept.

Column: mmc2.xlsx-Differentially_expressed-Gene_id
Caption: Supplementary data 2
Genes (1173): ADH1C, FOXN1, PLAAT1, TIMP1, PLK1, IGF2, SOX5, ARNT2, TNXB, CLU, BEX1, SCNN1B, UGT2B17, MYLIP, DDIT4L, CCL5, MYH7B, C1QL1, TNC, GMPR, PLXDC1, ADAMTS9, F3, PLEKHG4B, NSFL1C, H2AC11, TTC6, CACNG6, ZAN, SOX12, TLE6, HHIP, EGR1, NODAL, PRKG1, B4GALNT3, NUPR1, ICA1, FXYD6, ULBP1, ITGAX, NEFL, SPAG6, PTGER4, MAGEE1, SPTB, MPPE1, PIMREG, GDF9, ADAM28, ITGA3, SIRPB1, TMEM71, TMEM74B, EVI2A, SPP1, MMP28, LRRC3, CEP76, ACSS1, TRIM73, NUF2, IGSF9, CDHR1, CXCL6, TTLL9, NFASC, PTCH2, GRIN2C, SLC22A1, NRCAM, PHOSPHO1, TLL2, HAP1, TIGD3, CKMT1A, CD300C, ABAT, LSP1, HECW2, PDE4C, PINLYP, CEBPA, GAL3ST4, TFEC, DENND6B, VSTM4, GMNC, KLHL4, TMEM151A, IFI44, PCSK9, OXTR, TNFRSF1B, MUC5AC, KLHDC8A, COL12A1, FAM89A, OLFML3, PIK3IP1, SNPH, SEMA5A, PCDHGA1, CA5A, RCN3, OAS3, FBN1, WDR72, LRRC63, ELAVL2, UTS2B, LOC400499, OTP, PADI3, LCE1B, LMO1, IGFN1, PTN, SNX32, ITGA5, TMEM59L, CDYL2, MAEL, AURKB, AP3B2, KCTD16, P4HB, SULT1C4, MSGN1, ZNF519, CAVIN2, COL26A1, TMEM168, SRPX2, MYLK2, TNNC2, SIPA1L2, PKD1L2, CYP1A1, REXO5, EEPD1, P4HA2, NOTCH4, F10, GALNT5, GALNT9, TUB, NKX2-8, GAST, EDNRB, FAM110A, C16orf96, SMPDL3A, TP63, KIAA1217, NCAM1, ACSM5, GLS2, GRAMD2A, NEFH, ETV1, PLTP, PIR, ADGRD2, LENG9, CSF2RB, KAZALD1, FUT1, TTC39A, VAV1, GATM, FBXO15, SERPINA9, MMP2, CCR4, REN, CRYBA1, WNK3, ZNF521, HMGB2, ZNF425, CACNA2D3, EMILIN3, MMP16, BHMT2, DNAH17, CHRNA2, PTCHD3, FOXL2NB, MYT1, RGS22, MFAP5, SLC7A14, IGFBP3, PARD6G, CYP26B1, RGS17, ZNF469, KIF20A, CHST15, EHF, LSAMP, PAMR1, ZNF347, GCG, FGF14, NTRK3, EPHA3, GAP43, NRP1, RUMY2, TCIM, DRC10, PADI4, ZNF300, NANOS3, TRPV2, SLC29A4, PTGER2, NCAM2, KCNG1, TLCD3B, LCN2, CFAP95, UNC45B, SACK1A, LCK, PLAC8, ID4, CRTAC1, ANKRD65, BMP1, ARL4C, ABCC12, AJAP1, PCDHGA11, SLC18A1, C2orf72, PRSS3, MX2, ADD2, TSPAN7, ALOX12B, PRRG4, RASGRP2, GDF5, CCDC70, GLRA3, ZSCAN4, HEPHL1, ANGPTL7, SERPINB9, CGNL1, PNMA2, GPR37, ALPL, CGAS, CELF2, NKX2-6, LRRN3, NKX2-1, MN1, NAP1L3, FOXJ1, ABI3BP, PELI2, ITGB2, SLC38A5, STOX2, FAM110B, LAMC3, KLHL30, PIF1, RBP7, KDF1, EDARADD, MARK1, DKK1, LOXL2, PMEL, DRAXIN, TGM5, DNAH3, ITGB6, PCDHB10, HLA-F, ZNF684, PLPP3, CGB7, VSTM1, DNAH12, CCL11, RASGRF1, LYPD6B, TMEM63C, HOXD10, TCF7L1, H3C8, LARGE1, KCNK1, LFNG, CPA2, G0S2, RBCK1, COL9A3, LIPC, ABCG4, DDX4, PRR29, SCNN1G, LHX1, PNPLA3, SLC22A2, CDKN2B, ERG, FBP1, CDH6, MYL10, ALKAL2, TBC1D16, TIPE3, PLXDC2, ZNF280A, LANCL3, PRF1, ZNF844, KRTAP1-5, ATP2A1, ZNF165, TMEM42, IL22RA1, EPB41L3, BMP2, CNGB1, ZFP3, C20orf96, KCNQ4, TMOD1, GASK1B, SECTM1, MEOX1, FGFBP1, THEMIS2, DAPP1, HBD, KRT81, SULF2, PAX9, LPL, PADI6, CAMK2N1, CXorf58, HAS1, B3GNT9, SLC9A9, SP140, ARHGDIB, CYB5A, DDX60, ZCCHC3, FKBP1A, CKM, KCNS1, NHLH2, STXBP6, KLHL6, FCGBP, C22orf23, EPHB1, MAFA, PDE6C, VCAM1, HELZ2, CYP4F11, EYA4, ACSBG1, CA2, DGKG, GNAZ, RAB17, DCAF12L2, SLC10A4, PGCKA1, FAT3, EREG, SLC36A1, PTGIR, DACT1, THBS2, AREG, AFAP1L2, PPARG, TAC3, WSCD1, LCN15, SPX, H2BC11, JPH1, FOXC1, TLX2, SESN3, KRT19, FN3KRP, NPFFR1, ST8SIA6, NECTIN4, ARHGAP25, ARC, SLC16A3, MYO3A, TNFRSF9, SOX6, F12, ACBD7, ATP2B2, COX6B2, TMEM156, ALOXE3, CTSW, FLRT3, HAS3, ANKRD55, SOST, AQP7, RIMS4, IGFBP5, GSTA1, SPOCK1, PDGFD, RIIAD1, GNAL, FBXO43, DNAH6, PSD2, FOXL2, EEF1A2, WNT1, PARP9, PPP1R1A, MYBPC3, DHRS2, NGEF, SLC6A9, C19orf81, LRRC17, PCED1B, MGAM, VNN2, ZNF385C, TGM4, AKR1B10, SYT13, ARK2C, SUSD2, PPP2R2C, SEMA3B, PSD, IFI6, IFI35, CST3, NGB, PRSS8, CAMK2B, MFAP2, RASSF6, FA2H, GAS1, BHLHE40, CD69, MINAR1, H4C14, NID2, STARD6, POMZP3, NALF1, TMEM158, PCDHB2, MT1G, TNFSF15, DQX1, FOXA1, SFRP2, NFAM1, B4GALNT2, CHRNA6, ITGA11, XDH, LHX3, SRGN, ARMH4, TRIM58, MSC, MYL12A, RHEBL1, TENT5A, SLAMF8, CTXN3, ODAD4, NOXA1, BATF2, CCDC190, LRP1, DLX2, TPBG, NCF2, CALB2, EPCAM, RIPOR2, GSX2, TMEM40, OBSCN, ADGRL3, TGFBR1, COL5A1, ITGAM, CHMP1B, ZNF43, DSG3, APOL3, COL3A1, NRSN2, AMPH, SCD, SLC34A1, CHSY3, FGF20, ALOX15, CLDN11, SLITRK4, IL12RB2, MEI1, SERPINB7, GRM2, RNF17, RHOJ, CDC25C, ZBED6, SH2D3A, ZNF320, RELN, CYP1A2, SGPP2, RHOU, RNF208, MYRIP, COL2A1, NCAPG, TMEM236, L1CAM, CYSRT1, PBXIP1, GNGT2, CCDC8, IFIH1, RASAL1, HBE1, SYTL1, GFPT2, MINDY1, NPTXR, BCHE, RUNX3, GPR19, CSPG5, CEACAM1, TEK, SNAP25, ADAM12, PTPN2, CFAP92, CRYAB, SYT16, DCLK1, SLC6A15, ZNF677, NCALD, USP18, PHACTR3, ENPP1, AGRN, HMCN1, UPB1, PRUNE2, PHYHIP, B3GNT3, CARD11, MPZL2, MLXIPL, MAN1A1, LZTS3, TMEM200A, BCL2, CALML6, TYRP1, MTFR2, FOXG1, SMOX, NREP, SLA2, ADGRG7, PCDHGB7, OSBPL5, SH2D1B, LOXL4, GCNT2, SGCA, LGALS9C, RTN1, ASGR1, GAS7, CYP4F2, HSPB8, SSUH2, SLC13A3, STRA6, PDYN, MAN1C1, HSH2D, HLA-B, TRHDE, SH2D4B, NR1H4, SLC26A7, H3C4, FNDC5, CXCR4, COL13A1, NEFM, IL2RA, ST6GALNAC5, IMPA2, H2BC15, MYO5B, LGALS9, PSMF1, KRT78, MCIDAS, SYCE2, NKX6-1, ACY3, B4GALNT1, HERC6, ADA2, QRFPR, RUNX1T1, CXCL12, ANGPT1, H3-5, DERL3, KRT84, SARDH, RTN4RL2, GOLT1A, CRHBP, CDC42EP5, H4C8, HEPACAM2, PKIB, CATIP, DNAI1, SDK2, COL8A2, PROM1, CARD16, PCDHB13, CDH1, MEIOSIN, NEURL1B, CIBAR2, CDH3, EDAR, ADAMTSL2, DUSP10, CLIC6, ABI3, NETO1, SALL1, TRPC3, TP53AIP1, RAET1E, MEDAG, HES1, NCKAP5, RBM4, IFITM3, UNC13A, COL11A1, PCDHGA10, CFAP91, PSMB9, DCHS2, NEURL3, MMP19, HOXD1, SOX4, GNAO1, DEFB4A, KCNH4, GDA, GRIK2, KCTD21, THOC1, FLG, SLC26A9, TUBA4B, NUP62CL, TBX4, ANOS1, KIRREL2, STMND1, ADAMTS14, RND1, MEP1A, ASPA, RADIL, ESAM, CACNA1A, ZCCHC12, BORA, CALHM1, METRNL, ALB, SLC6A3, OAS1, OR2W3, FZD8, ZNF433, SLC15A3, HHATL, METTL4, NOTCH3, MCOLN2, HIF1A, KLRG2, COL4A6, KCTD19, ABCB4, UMODL1, SLC23A2, SH2D2A, UGT1A6, GBP4, SLC22A3, TGFBR3L, ALDH1A2, DNAJA4, H4C16, TMEM266, H4C5, C11orf87, COL1A2, ADAP1, LIN28B, FAM124A, IFI27, ZCCHC24, APOBEC3D, TCAF2, BOC, SPANXN3, NDC80, MYOM1, ISG15, ARRDC4, AGAP2, CCR7, NFATC2, TAS1R1, EPHB3, OLAH, TYMS, ARHGEF33, SGCD, H4C12, PDE6A, PPP1R14A, AKR1B15, YPEL4, HGFAC, SATB1, S1PR5, SDK1, SORL1, SORBS1, UBD, CFAP144, HMCN2, KIF26B, ODAPH, C7orf57, CES4A, OLFML2A, TBCD, OASL, H2BC17, PLD5, SCIN, C1orf210, IFIT2, IFITM1, KCNMB4, FCHO1, SSTR1, PODXL, CCL4, PGF, MDGA2, ANPEP, PTAFR, ATRN, FGR, RLN2, MCOLN3, BDKRB2, LAPTM5, GPR65, KISS1, SDR9C7, PALM, CTNND2, HPX, ALDH1L1, KLF8, COL4A4, SEH1L, LAMA1, CCDC74B, BNIP5, AQP3, SLC7A11, MKX, FGB, PIPOX, SRCIN1, PDZD4, FBN2, GALR2, MYH2, SMTNL2, PRODH, RNLS, SHANK1, KCNG2, HMMR, SPARC, PFN4, RBP4, TJP3, SLC25A47, HLX, CXCL11, CEMIP, GPR143, ZMAT1, WNT2B, AOAH, C2orf78, PBX1, NKX2-5, MAF, TRMT9B, PPM1N, LRRN4, ZG16B, SLC5A10, CLIP3, IL15RA, TBC1D20, HERC5, CD36, MX1, FABP4, GPRC5B, MMP15, TDO2, PNLIPRP2, IFIT1, IFIT3, PLPP7, RASIP1, ATP1B2, DIRAS2, IRGM, GGT6, HOXC13, LOXL1, ESRP1, TUBB6, ANXA13, CA12, WDR45B, MACROD2, KCNJ15, CYP4F3, MYPN, NR1I2, MME, RSPO3, RFPL4A, SYK, TRIB3, COL5A2, MUC13, RRBP1, ADGRB3, ANO2, ABCC2, KRTAP1-1, PPM1L, IFI44L, SLC16A2, ATP2A3, GALNT18, EPSTI1, P2RY1, LRIG1, TLR4, CYP1B1, CLEC4E, TM4SF4, RAD9B, SPARCL1, COL6A1, LAMA5, RGMA, ITGA2B, DGKI, MISP, USP29, PCDH12, C2CD4B, RUBCNL, KLHDC7A, SCEL, EFCAB10, MEIS3, COL17A1, CAPN12, CCDC78, CXADR, TTC32, PCDHB14, ACP7, RGS7, SERPINH1, RHBG, SORCS2, LGALS9B, TENM2, CYP11A1, PLEK, NEIL3, SLC2A3, ACTA2, RDH16, CACNA1G, MYBPC2, MYO7B, SRXN1, DIRAS1, BMERB1, DTNA, CMPK2, PKHD1, UNC5CL, TMEM116, CPXM1, SLIT1, PCSK5, LUM, HSPA6, CNTN1, ADGRA2, TREM2, RBP3, CFAP58, ADGRG1, MAP1A, ANK2, SGSH, TNP2, PPM1E, KDM6B, APOD, WNT2, CYP4F8, LDLRAD1, LRRC75A, SULF1, CATSPERD, CMKLR2, FOXK2, KCNG3, CNIH2, C19orf38, PAPLN, MIMS1, ATOH8, MAK, PARM1, PCDHGA2, SLITRK1, QTGAL, USH1G, ASB2, MT1M, CADPS2, GKN1, CP, RNASE7, GMFG, HCN4, ACSBG2, FKBP6, SYT7, CLEC11A, H2AC6, RHBDL3, C5orf46, ZP4, TNFRSF4, ZNF382, TPK1, TRIB1, VSTM2L, PAQR5, CATSPERG, FBLN1, LRRC15, RASGRF2, CENPA, SOX9, DPYSL3, SERPINB5, SFN, CCDC13, MUC4, C8orf34, ACTL7B, PANX2, TSKS, ACKR3, C16orf95, HTRA1, DUSP15, CSNK2A1, TMEM52, ANGPT4, PRELID3A, MYCBPAP, NMU, MEST, ZNF90, GPNMB, STMN4, MRGPRF, NPM2, NR1D1, SPTLC3, IL36G, FBP2, RGS16, RHBDL1, C4A, CFAP74, NRXN3, H3C10, MEX3A, MYL12B, FRMPD1, IL18, ST6GAL1, TMEM178A, LYPD5, SPMIP9, FPR1, RCAN1, NALCN, LRRN4CL, ELOVL7, ST14, ADAMTS15, SLC6A8, RNF128, ACTG2, HSD17B7, SSC5D, BST2, SAMD9, CCM2L, TRABD2A, OAS2, GLUL, GADD45G, C1orf162, MSI1, ABLIM2, SLC28A1, TSPEAR, RGL3, DHX58, COL1A1, BRWD3, KIAA1549L, DRD5, PNMA8A, ARHGAP6, CD33, AUTS2, ITGA7, LRRIQ3, ERC2, SYT8, PRSS16, WNT5B, SERPINF2, BRINP1, GPR18, TRPM1, ZFP57, ALPG, FAM43A, IL24, TMT1A, KRT23, OTOP2, COL24A1, FGF17, HES7, NOTUM, PSG5, SOWAHB, TMEM204, PSMG2, POSTN, BLNK, ISG20, GXYLT2, KCNJ12, ENTPD2, TPO, TBX3, ETNPPL, PARP12, ADAMTS8, PDE6B, CDH23, TP73, ADGRG2, GALNT13, FLT4, LTBP1, TNIK, CELF3, RAB40B, BDKRB1, BEND5, NEK2, TRIM29, IZUMO1R, PGPEP1L, FOXA3, RTL9, SV2B, ELSPBP1, PHEX, ZNF736, MEIG1, NOVA1, SOX30, PAK5, GALM, LAMP3

Column: mmc2.xlsx-Differentially_expressed-Gene_name
Caption: Supplementary data 2
Genes (1173): FOXA1, CYP26B1, TLX2, COL5A1, PDE6B, FLT4, CTXN3, B4GALNT2, TRIB3, LRRC15, SLC6A8, ZMAT1, SERPINH1, KRT78, PADI4, PAX9, LRRN4, SNX32, ARL4C, CALHM1, TUBA4B, ARNT2, ABCC2, PCED1B, MYL12A, TBC1D20, BEX1, KCTD19, NEFL, TMEM178A, SSUH2, MX1, PGPEP1L, LOXL1, AGAP2, BDKRB2, TGM5, RAB40B, SRCIN1, ABLIM2, KIRREL2, CDH23, FN3KRP, MMP19, AP3B2, SP140, GAS1, CEACAM1, MYL10, TCAF2, ZNF677, QTGAL, ENTPD2, MYCBPAP, TTC6, CFAP95, RASGRF1, PAPLN, ADAMTS8, DHRS2, WSCD1, CDH3, PTGER2, OAS3, ZNF320, CELF2, SGPP2, TCF7L1, SLC28A1, NR1H4, BNIP5, H4C8, ITGA5, LUM, KRT23, GFPT2, ACTA2, NREP, CYB5A, CARD16, PNMA2, CYP4F11, NRXN3, MYBPC3, ASPA, PRSS16, TMT1A, FGB, OR2W3, C4A, NOTUM, FKBP1A, IFI6, FZD8, MEI1, GPNMB, FBLN1, PLPP3, SYK, CYP1B1, LRRC75A, OTP, ANOS1, DNAH3, ESAM, ALDH1A2, ITGB6, PARP9, TMEM168, CYP4F2, RFPL4A, IMPA2, ACSM5, IFI35, SLC6A15, CAVIN2, TPK1, LZTS3, CHRNA6, ADD2, ANXA13, MDGA2, ZNF382, CXCL11, THOC1, LAMP3, SDK2, ACKR3, STMND1, CIBAR2, PCDHB13, NKX6-1, DNAJA4, SLC5A10, IZUMO1R, RGL3, DRD5, LFNG, SLC22A2, BMP2, LRIG1, SRGN, CDYL2, TGFBR1, RTN4RL2, ALOX15, MIMS1, DKK1, NECTIN4, UBD, RND1, RIIAD1, CA2, TNFSF15, GCG, CCL5, PHACTR3, CDHR1, ADAMTS9, SLC2A3, NUPR1, SPOCK1, COL4A6, CP, DDX4, SGSH, FRMPD1, MCOLN3, CKMT1A, NOTCH3, TMEM42, LCN2, TRIM58, PLPP7, MACROD2, ABCG4, ODAD4, CTSW, SPANXN3, MN1, MFAP2, GSX2, SLC10A4, CRYBA1, KLHL6, OAS2, SLC9A9, SYTL1, TBX4, PPP2R2C, KRTAP1-1, VSTM2L, SLC23A2, LYPD5, RBP4, KRT19, FCHO1, MEOX1, CD36, TIGD3, SERPINF2, PLTP, TLCD3B, TMEM156, CAMK2B, GSTA1, NFATC2, MMP16, FLRT3, SLC6A3, CD69, H2BC11, TAC3, PDE4C, ZAN, H4C14, EEPD1, HAP1, CCDC78, FBP1, GLS2, ETNPPL, KCNG1, CA12, GADD45G, C8orf34, ZNF90, MTFR2, ABI3BP, CACNA2D3, PSG5, ATP2A3, TNFRSF1B, G0S2, IFIH1, RHBDL1, MAFA, GALR2, VSTM1, CELF3, SLC13A3, H3-5, PMEL, PNPLA3, IFI44L, CSPG5, CD33, NCAPG, ZCCHC12, KLHDC8A, DQX1, PBX1, MSGN1, FOXG1, SECTM1, DRAXIN, KISS1, AKR1B10, TBCD, SH2D4B, CAMK2N1, PTCH2, ERG, SOST, ASB2, FBXO15, PCDHGA2, H3C10, MYO3A, CMPK2, NKX2-5, PDYN, PRSS8, SMOX, FAM110B, UNC13A, ADGRG1, KCNMB4, KIAA1217, ALPL, SFRP2, NANOS3, SMTNL2, NKX2-6, NKX2-1, BATF2, REN, TENT5A, ZP4, RASGRP2, EYA4, SLC25A47, IL22RA1, AFAP1L2, LGALS9B, PRUNE2, TLL2, B3GNT9, CNTN1, OLFML3, LOXL4, ESRP1, HCN4, GMNC, B4GALNT1, SCIN, SNPH, APOD, CFAP144, PPM1N, C1orf210, ZCCHC3, MINDY1, CATIP, TREM2, H4C5, COL5A2, NPM2, SERPINB7, SARDH, SHANK1, NSFL1C, GDA, TEK, GAL3ST4, EREG, EPHA3, TP63, RHOU, COL2A1, NHLH2, ATOH8, HGFAC, PFN4, CEP76, SOX9, BOC, SSC5D, C22orf23, MYL12B, NFASC, C11orf87, GBP4, MUC4, NPFFR1, HES1, DGKI, ZNF280A, MEIS3, ANKRD55, KCNQ4, PARD6G, GALNT18, KCNJ15, PNMA8A, TNP2, CACNG6, FAM124A, GMFG, ADAMTSL2, RTN1, PARP12, PRODH, HEPACAM2, HAS3, CA5A, ANGPTL7, PTCHD3, ARHGAP6, SLC22A3, LARGE1, CEBPA, DENND6B, NR1I2, PKIB, ACSS1, TIPE3, KIF20A, DAPP1, RDH16, ZNF165, TNC, PGF, IGF2, CACNA1G, PTPN2, ZFP57, MEDAG, SERPINB9, WNT2B, CLU, NALF1, SYT8, MEST, ACBD7, KCNH4, CCDC13, LRRC17, SFN, C2orf72, SEMA5A, BEND5, MYPN, SORBS1, FABP4, TMOD1, NOXA1, ARC, F3, TMEM266, MYO5B, SOX30, ABCB4, PPM1E, PCDHGB7, GPR18, GRIN2C, SOX5, LAMA5, DNAH6, HHATL, PINLYP, VSTM4, NGEF, BHMT2, TUBB6, ATP2A1, PLAC8, CMKLR2, MPPE1, GALNT13, IFITM3, RHBDL3, NRCAM, KLHL4, EPHB3, HSPA6, RASGRF2, KCNJ12, STXBP6, ACTG2, PPM1L, GNGT2, TSPAN7, MAK, TDO2, MT1M, DGKG, CYSRT1, TIMP1, LSAMP, CDKN2B, COL26A1, COL1A2, PBXIP1, SMPDL3A, WNT5B, VCAM1, BMERB1, CDH6, FXYD6, GKN1, ALDH1L1, ZBED6, HIF1A, C2CD4B, B3GNT3, MEP1A, RAET1E, PDZD4, PLK1, COL13A1, RASSF6, CLEC11A, TLE6, KCNG2, TCIM, MYLIP, H4C12, PSD2, ADGRG7, HELZ2, SLC7A11, GALM, SLA2, C1orf162, MMP15, PCDHGA10, C19orf38, CYP4F8, KCTD21, MYRIP, TNFRSF4, ST6GAL1, PKD1L2, CRHBP, GMPR, FKBP6, PHYHIP, HLX, IL12RB2, ZNF521, NETO1, CENPA, PLEK, TBC1D16, TUB, PROM1, CTNND2, ELAVL2, IL36G, HECW2, GNAO1, ACSBG1, POSTN, RCN3, RASIP1, DCHS2, ANK2, HES7, IGSF9, CCR7, LHX1, PHEX, DTNA, TPO, TNXB, H2BC15, PHOSPHO1, IGFBP5, TTC39A, UPB1, UMODL1, MISP, TMEM71, CGAS, SRPX2, PLXDC2, TRHDE, CXCR4, RASAL1, EDARADD, ASGR1, KRT81, DNAH17, FNDC5, HPX, EPSTI1, ADAMTS15, ADGRA2, FCGBP, ZNF519, LGALS9, H2BC17, LGALS9C, TMEM158, GGT6, PPP1R1A, COL11A1, TENM2, RBP3, HBE1, CCDC74B, ANGPT1, TTLL9, PIMREG, EXOC3L2, SLC26A7, NMU, PSMF1, HMCN2, ARHGEF33, FUT1, CGNL1, SYT13, SLC38A5, ADH1C, CCL11, EGR1, BMP1, ADGRL3, CPXM1, ENPP1, ACSBG2, GDF9, SLC16A2, RUMY2, CRTAC1, RGS16, RAD9B, XDH, GAP43, GCNT2, RNF128, DPYSL3, RNF208, MEIG1, MSI1, TTC32, C5orf46, FLG, KCNK1, OSBPL5, SLC34A1, TMEM52, CYP1A2, IL2RA, TMEM236, COX6B2, GAS7, ACP7, SERPINA9, HMMR, MFAP5, ADAP1, TMEM40, SPP1, DIRAS2, ELOVL7, JPH1, SYCE2, TGFBR3L, IFIT1, LAPTM5, COL24A1, NCAM2, TMEM204, RGMA, GALNT9, CFAP91, ABAT, ERC2, SPMIP9, NCALD, F12, ZNF347, FBXO43, EMILIN3, GPR143, PANX2, ODAPH, MCOLN2, KLHDC7A, IL15RA, TPBG, PDGFD, MAP1A, MAN1A1, PTGER4, SCEL, ADAM12, HERC5, MME, NR1D1, COL9A3, LCK, RAB17, ZSCAN4, RUBCNL, CAPN12, CCDC190, SYT7, USH1G, DLX2, CXADR, SGCD, ANGPT4, ZNF736, NEURL3, CCDC8, CRYAB, PCDHB10, PCDHB14, IGFBP3, OASL, COL3A1, MSC, SCNN1G, ZNF43, RBM4, LPL, UNC5CL, TSPEAR, SESN3, SH2D1B, DDX60, CXCL12, RRBP1, RUNX3, ARMH4, COL12A1, MLXIPL, CCDC70, SORCS2, C2orf78, RTL9, CDC42EP5, HBD, DUSP15, SPARC, KAZALD1, UTS2B, NOTCH4, WDR45B, VAV1, FBP2, THEMIS2, SH2D3A, ITGAX, BORA, SPAG6, LRRN3, MYO7B, IFITM1, FBN1, BCHE, ITGA7, MEX3A, TNFRSF9, PDE6C, ADGRB3, PALM, PIR, ADAM28, MAF, LRRC63, AQP7, SALL1, KLRG2, SCD, TRPV2, SIPA1L2, NKX2-8, ANO2, BHLHE40, SPTB, NCF2, ABI3, ULBP1, KIF26B, RNLS, FAT3, NAP1L3, IRGM, MUC13, ZNF684, TYMS, LANCL3, RIPOR2, MYLK2, NCAM1, CHMP1B, SATB1, HAS1, FOXC1, TRIM29, CATSPERD, EDAR, C20orf96, C16orf95, GXYLT2, AGRN, ST14, MYOM1, CALML6, CATSPERG, ANPEP, MAN1C1, BLNK, CPA2, PRKG1, ALPG, ID4, EDNRB, IFIT3, SAMD9, MUC5AC, GALNT5, FGF20, RBCK1, PCDH12, CSF2RB, MKX, EPHB1, C19orf81, CYP1A1, RNF17, SLITRK4, OLFML2A, PARM1, RNASE7, P4HA2, CLIC6, GRAMD2A, HSH2D, WNK3, CDH1, TBX3, SULT1C4, GAST, APOL3, EPB41L3, ATP1B2, PCSK5, LRRN4CL, SPX, FGF14, DIRAS1, ALOX12B, SGCA, TJP3, LMO1, MAGEE1, DNAH12, TP53AIP1, CST3, IFIT2, PNLIPRP2, MRGPRF, THBS2, AJAP1, LDLRAD1, WNT1, AREG, TGM4, CXorf58, TRMT9B, PRSS3, IGFN1, UGT2B17, LENG9, PAMR1, CACNA1A, MARK1, USP18, HTRA1, PODXL, MPZL2, PIK3IP1, MYH2, FOXL2NB, ATP2B2, FOXJ1, ZCCHC24, TRIB1, SOX12, RHBG, MCIDAS, C1QL1, PCDHGA11, LYPD6B, TMEM74B, DRC10, LSP1, ARHGDIB, PLEKHG4B, RIMS4, TRPC3, SOX6, HOXD1, H4C16, TP73, PALM2AKAP2, SLAMF8, ITGAM, LAMA1, EEF1A2, ZNF433, SSTR1, AQP3, CCM2L, NPTXR, YPEL4, SDK1, H2AC11, SLC6A9, LTBP1, HMCN1, ZFP3, SLC16A3, CEMIP, ZNF844, RGS17, SRXN1, L1CAM, HHIP, ST8SIA6, ALB, EVI2A, CES4A, ANKRD65, SLC7A14, BDKRB1, NFAM1, DCLK1, NEIL3, GNAZ, P4HB, HEPHL1, NGB, PTN, COL4A4, FGF17, MMP28, SORL1, UNC45B, RLN2, RSPO3, DNAI1, BRWD3, PSMB9, POMZP3, TYRP1, PLXDC1, NID2, CHRNA2, AKR1B15, CLDN11, PIPOX, NUF2, RELN, IFI44, WDR72, ARHGAP25, ZNF300, PRR29, CARD11, CFAP74, NUP62CL, MAEL, MYBPC2, CKM, ST6GALNAC5, KIAA1549L, HOXC13, SLC29A4, ARK2C, GASK1B, CADPS2, PADI6, PLD5, NDC80, H2AC6, TFEC, GLRA3, OBSCN, ISG20, EHF, ADA2, HMGB2, UGT1A6, CNGB1, PTAFR, DHX58, CYP11A1, FGR, CGB7, ADAMTS14, DUSP10, PCSK9, CXCL6, C7orf57, ACY3, ITGB2, PCDHB2, ABCC12, ALKAL2, ZNF385C, HLA-B, ICA1, KLF8, MINAR1, PLAAT1, COL17A1, QRFPR, FPR1, SOWAHB, NEURL1B, STARD6, PRELID3A, LAMC3, NODAL, SULF1, ADGRD2, FAM89A, MMP2, NCKAP5, SLC26A9, CDC25C, AMPH, TNIK, TNNC2, AOAH, KRT84, RHOJ, ETV1, ARRDC4, RCAN1, BRINP1, GPRC5B, HERC6, COL8A2, OAS1, RADIL, ISG15, CFAP92, PPARG, TSKS, SULF2, ELSPBP1, FBN2, SERPINB5, AURKB, ALOXE3, COL1A1, SPARCL1, EFCAB10, SEMA3B, GPR65, FOXA3, TM4SF4, TAS1R1, DCAF12L2, LIN28B, PDE6A, CFAP58, RGS7, MYH7B, H3C4, TMEM116, PELI2, DACT1, C16orf96, APOBEC3D, IL24, SLC36A1, GPR37, GRM2, ZG16B, COL6A1, VNN2, GNAL, TMEM151A, SLIT1, PAQR5, RBP7, CLIP3, SEH1L, FOXL2, SLITRK1, BCL2, EPCAM, ZNF425, FGFBP1, STRA6, LOXL2, STMN4, KCTD16, NEFH, KCNG3, DSG3, LHX3, OXTR, SCNN1B, NEK2, WNT2, RGS22, MT1G, LCN15, BST2, SLC18A1, KLHL30, CLEC4E, DERL3, CHST15, PRF1, SV2B, ITGA11, SPTLC3, KDF1, P2RY1, F10, NEFM, GOLT1A, MEIOSIN, SUSD2, B4GALNT3, TMEM200A, NOVA1, MGAM, USP29, ZNF469, FOXN1, HSPB8, ACTL7B, SLC22A1, SOX4, GLUL, KCNS1, MX2, PKHD1, SDR9C7, PGCKA1, MYT1, AUTS2, TMEM59L, PRRG4, FAM43A, FAM110A, CSNK2A1, OLAH, HLA-F, SNAP25, LRP1, PPP1R14A, TRIM73, GDF5, TRABD2A, IL18, NALCN, SACK1A, IFI27, PADI3, SIRPB1, CALB2, DEFB4A, KRTAP1-5, TRPM1, LIPC, TLR4, PAK5, KDM6B, PSD, OTOP2, METRNL, NTRK3, FOXK2, METTL4, ITGA2B, H3C8, LCE1B, RUNX1T1, ADGRG2, GATM, SYT16, GPR19, STOX2, HOXD10, SH2D2A, CYP4F3, CCR4, PIF1, CD300C, PSMG2, ITGA3, RHEBL1, TMEM63C, SLC15A3, ATRN, DDIT4L, HSD17B7, NRP1, LRRIQ3, CHSY3, NRSN2, CNIH2, LRRC3, S1PR5, PCDHGA1, GRIK2, PTGIR, CCL4, FA2H
